Paper: PMC12530611
Source: Rummagene, which extracts columns of genes from supplementary tables. Genes are given as human symbols even where the study used another organism, and not in the table's order.

Column: pcbi.1013552.s002.docx-5-Gene
Genes (10): BRCA2, RB1, MYL2, BRCA1, KCNH2, PRKAG2, HNF1A, ATP7B, TRDN, PLN
